Paper: PMC12750562
Gene lists read by software from the paper's tables and supplementary files (Rummagene). Names were converted to human gene symbols, whatever the organism studied; row order is not kept.

Column: 40001_2025_3548_MOESM2_ESM.docx-0-Name
Genes (8): GAPDH, NSUN2, NSUN3, NSUN4, NSUN5, NSUN6, NSUN7, PAX3
